Gene lists read by software from the paper's tables and supplementary files (Rummagene). Names were converted to human gene symbols, whatever the organism studied; row order is not kept.

Genes (1204): A2M, A4GALT, ABAT, ABCA4, ABCA9, ABCB4, ABCG2, ABHD14A, ABLIM1, ABTB2, ACKR3, ACSBG1, ACVR1, ADA2, ADAM12, ADAMTS19, ADAMTS9, ADCY2, ADCY5, ADCYAP1R1, ADGRA2, ADGRB1, ADGRB2, ADGRE5, ADGRG2, ADRA2A, ADSS1, AFF2, AFF3, AGPAT3, AHNAK, AHRR, AJUBA, AK4, AKAP7, ALCAM, ALDH3A2, ALDH5A1, ALPK3, ALPL, AMER2, AMOTL2, ANGPT1, ANGPT2, ANKRD13B, ANO2, AOPEP, AOX1, AP1S3, APC2, APELA, APLNR, APOBEC3C, APOLD1, AQP1, ARC, ARFGEF3, ARHGAP10, ARHGAP22, ARHGAP24, ARHGAP27, ARHGAP28, ARHGAP29, ARHGAP45, ARHGAP8, ARHGEF25, ARHGEF28, ARHGEF35, ARHGEF37, ARHGEF39, ARHGEF5, ARID5B, ARL4D, ARSD, ARSL, ASCL2, ASPNAT, ASXL3, ATCAY, ATL1, ATOSA, ATP10D, ATP1A3, ATP7A, ATP8B3, ATP9A, ATRNL1, B2M, B3GAT2, B3GNT5, B3GNT7, B4GALNT3, B9D1, BAALC, BACH2, BBOF1, BBS9, BCL2, BEND4, BGN, BICC1, BICDL1, BMP4, BMP6, BMP7, BNC1, BNC2, BOC, BORCS7, BST2, BTN3A2, C12orf57, C1GALT1, C1QTNF7, C1R, C1orf115, C1orf226, C1orf94, C2CD4A, C3orf52, C3orf70, C5orf24, C6orf132, CA12, CA2, CABP1, CACHD1, CACNA1A, CACNA1C, CACNA1E, CACNA2D2, CACNG4, CACNG7, CACNG8, CALB1, CALCRL, CALN1, CAMK1D, CAMSAP3, CAPG, CAPN6, CARD10, CAV1, CBR1, CBX8, CCBE1, CCDC169, CCDC33, CCDC80, CCDC85A, CCL2, CCM2L, CCNG2, CD109, CD200, CD248, CD34, CD40, CD83, CD9, CD99, CDC42BPG, CDC42EP5, CDCP1, CDH1, CDH10, CDH11, CDH23, CDH6, CDH7, CDHR1, CDK14, CDK19, CDKN1C, CDON, CDS1, CDX1, CDX2, CEL, CELF5, CERS4, CFAP44, CFAP92, CGNL1, CHCHD10, CHGA, CHGB, CHN2, CHRM4, CHRND, CHST3, CHST7, CHST9, CKMT1A, CKMT1B, CKMT2, CLDN19, CLDN6, CLEC1A, CLIP3, CLIP4, CLMP, CLU, CNKSR1, CNMD, CNR1, CNRIP1, CNTFR, CNTN4, CNTNAP2, COBL, COL11A1, COL11A2, COL12A1, COL3A1, COL5A2, COL6A3, COL8A1, COLEC12, COMMD3, CORO2A, CPE, CPED1, CPQ, CPT1A, CRABP2, CREB5, CRIP3, CRIPTO, CRIPTO3, CRISPLD1, CRYBG2, CRYL1, CSMD3, CSPG4, CST3, CTNND2, CTSC, CXCL12, CYP24A1, CYP2S1, CYP2U1, CYP7B1, CYTL1, DAAM2, DACH1, DACT3, DAZAP2, DBNDD1, DCBLD1, DCHS1, DCLK1, DCLK2, DCN, DDB2, DDR2, DENND1B, DENND2A, DENND2B, DENND2C, DENND6B, DGKK, DHRS11, DIXDC1, DLG1, DLG2, DLGAP3, DLL1, DLL3, DLX5, DMKN, DMRT2, DMRTA1, DMTN, DNAAF4, DNM3, DNMT3B, DOCK10, DOCK11, DOK6, DPP10, DPPA4, DPT, DSC3, DSEL, DTNA, DTWD2, DTX3L, DUSP23, DUSP5, DYNC1I1, DYRK4, ECEL1, ECM1, EDN3, EDNRA, EDNRB, EEF1A2, EFEMP1, EFHD1, EGFL6, EGLN3, ELN, ELOVL2, EMB, EMILIN1, EMILIN3, EML2, ENDOD1, ENHO, ENO2, ENOX1, ENPP1, ENPP5, ENTREP2, EOMES, EPCAM, EPHA1, EPHA3, EPHA5, EPHX3, EPOP, EPPK1, EPS8L2, EPSTI1, ERVH48-1, ESRP1, ESRP2, ETS1, EVC, EVX1, F11R, F2RL1, FAM124A, FAM131B, FAM161B, FAM86B1, FARP1, FBLN1, FBLN5, FBN1, FBXL14, FBXL17, FCHO1, FDXR, FERMT1, FEZF1, FGD5, FGF13, FGF17, FGF2, FGF4, FGF7, FGF9, FGFR3, FGFR4, FHOD3, FILIP1L, FKBP11, FKBP4, FKBP7, FLI1, FLRT1, FMN2, FMOD, FOSL1, FOSL2, FOXA3, FOXD1, FOXD3, FOXI3, FREM1, FRMD5, FRMD6, FRMPD3, FST, FUT1, FXYD5, FXYD6, FZD1, FZD10, FZD4, GABRA4, GABRA5, GABRB2, GABRB3, GAD1, GAL, GAL3ST1, GAL3ST3, GALNT12, GALNT14, GALNT16, GALNT17, GALNT3, GAREM2, GASK1B, GBX2, GCA, GCH1, GCNT2, GDF10, GDF11, GDPD2, GDPD5, GFPT2, GLCE, GLDC, GLI3, GLIS3, GLMP, GLRB, GLT8D2, GNAO1, GNG11, GNG12, GNG2, GNG4, GPC3, GPR157, GPR162, GPR37, GPRC5B, GPRIN2, GREM1, GRIK5, GRIN3A, GRK5, GRM4, GSTM3, GSTO1, GTF2IRD2B, GUCY1A1, GUCY1A2, GUCY1B1, GXYLT2, H2BC12, HABP4, HAS3, HCFC2, HCN4, HDC, HECA, HECW2, HERC5, HES4, HES7, HEY1, HHIP, HHLA1, HLA-C, HLA-DOA, HLA-DPB1, HLA-DQB1, HLA-DRB1, HMGA1, HNF1B, HOXA1, HOXA10, HOXA11, HOXA5, HOXA6, HOXA7, HOXA9, HOXB1, HOXB2, HOXB4, HOXB6, HOXC10, HOXC11, HOXC12, HOXC13, HOXC4, HOXC6, HOXC8, HOXC9, HOXD10, HOXD11, HOXD12, HOXD13, HOXD3, HOXD4, HOXD8, HOXD9, HPDL, HPSE2, HRC, HRH1, HS3ST2, HS3ST3B1, HSD17B4, HSPA12A, HSPA2, HSPB8, HTATIP2, ICA1L, ICAM1, ICOSLG, ID4, IDH1, IER3, IFI44L, IFI6, IFITM1, IGF2, IGFBP3, IGFBP5, IGFN1, IGSF3, IGSF9B, IL11RA, IL17D, IL1R1, IL6ST, INA, INF2, INHBA, INKA1, INPP4B, INPP5D, INPP5F, IRS2, IRS4, IRX2, IRX5, ISM1, ITGA11, ITGA3, ITGA4, ITGA6, ITGA9, ITGAV, ITGB8, ITPR3, ITPRIPL2, IVNS1ABP, JADE2, JAK1, JCAD, JPH3, JPH4, JUN, KANK4, KBTBD8, KCNC1, KCND2, KCNG1, KCNIP1, KCNK5, KCNMA1, KCNMB1, KCNQ5, KCTD12, KCTD14, KERA, KHK, KIAA0408, KIF1A, KIF26B, KIF5A, KIFAP3, KIRREL1, KIRREL3, KISS1R, KITLG, KLHDC7A, KLHL29, KNDC1, KRT18, KRT19, KRT8, LAMA3, LAMA4, LARGE2, LCK, LDB2, LGR5, LHFPL4, LHPP, LIF, LIN28A, LINGO1, LIX1, LLGL2, LMX1B, LNPEP, LNPK, LONRF1, LOX, LPAR1, LPAR3, LRFN5, LRMDA, LRP1B, LRRC27, LRRC75A, LRRK1, LRRN1, LRRN2, LRRN4CL, LSAMP, LSR, LTBP3, LUM, LUZP2, LY6G6D, LYN, LYNX1, LYPD6B, LYST, LZTS1, MACC1, MACROD2, MAF, MAGEL2, MAGI2, MAML2, MAML3, MAN1A1, MAP1A, MAP1LC3A, MAP7, MARK1, MARVELD2, MARVELD3, MATN2, MBNL1, MBNL2, MBNL3, MCC, MDFIC, MDGA1, ME1, MECOM, MEF2C, MEGF9, MEIOC, MEIS3, MGLL, MGST1, MICAL2, MICB, MITF, MIXL1, MLLT3, MMP11, MMP14, MMP17, MMP25, MOB3C, MOCOS, MPP1, MPPED2, MRAS, MRC2, MRM1, MSGN1, MSRA, MSRB3, MT1X, MTCL3, MTM1, MTMR11, MTSS1, MTURN, MUC3A, MXD1, MXRA5, MXRA7, MXRA8, MYB, MYCL, MYH14, MYLIP, MYLK, MYO16, MYO1F, MYO3A, MYO5C, MYOCD, MYOF, MYOM2, MYORG, N4BP3, NABP1, NACAD, NACC2, NANOG, NANOGP8, NAV1, NBPF10, NCALD, NCAM1, NCAN, NCEH1, NCOR2, NCR3LG1, NDP, NDRG1, NEBL, NEDD4L, NEFL, NETO2, NEXMIF, NFATC4, NFE2L3, NFIA, NHSL3, NID1, NIPA1, NIPA2, NKAIN2, NKAIN3, NKD2, NKX1-2, NKX6-1, NLRP1, NLRP2, NME5, NMRK2, NMU, NNT, NOD1, NOG, NOS1, NOS1AP, NOTUM, NOX4, NPAS2, NPIPA7, NQO2, NR5A2, NR6A1, NRG1, NRG2, NRGN, NRP2, NRTN, NSUN7, NT5E, NTF3, NTN1, NTS, NUDT7, NXPH4, OAF, OAT, OCA2, OGDHL, OLFM1, OLFML1, OLFML3, OMA1, OPHN1, OPLAH, OR8S1, OTULINL, P2RY1, PACSIN3, PAG1, PALLD, PALM2AKAP2, PAM, PAOX, PARD3B, PARM1, PARVA, PAWR, PAX3, PBX3, PCDH11X, PCDH17, PCDH18, PCDH7, PCDHB10, PCDHB14, PCDHGB6, PCDHGC4, PCED1B, PCOLCE, PCOLCE2, PCSK6, PCYT1B, PDE10A, PDE11A, PDE1B, PDE3A, PDE4B, PDE4D, PDE7B, PDGFA, PDGFRB, PDIK1L, PDK1, PDLIM4, PDZD2, PDZD4, PDZRN3, PENK, PGM1, PHACTR3, PHYHD1, PHYHIPL, PIEZO2, PIK3CB, PIM2, PIPOX, PITX2, PLA2G4A, PLCG2, PLEKHA2, PLEKHA7, PLEKHB1, PLEKHG3, PLEKHG6, PLPP2, PLPP3, PLS1, PLXNA4, PLXNC1, PLXND1, PMP22, PNPO, PODXL, POLR3G, POSTN, PPARGC1B, PPFIBP2, PPL, PPM1J, PPP1R14C, PPP1R16A, PPP1R1A, PPP1R3B, PPP1R3C, PPP2R2B, PPP2R2C, PPP4R4, PRDM14, PRDM16, PRELP, PREX1, PRICKLE2, PRICKLE3, PRKCE, PRKD1, PROCR, PROS1, PROSER2, PRRX2, PRSS16, PRSS23, PRSS8, PRTG, PRUNE2, PTCH1, PTGS2, PTH1R, PTPN6, PTPRD, PTPRO, PTPRR, PTPRZ1, PWWP3B, PXN, PYGO1, RAB22A, RAB32, RAB36, RAB38, RAB3B, RAB40B, RAB43, RAB9B, RABGAP1L, RAP1GAP, RAP1GAP2, RAPGEF5, RASGEF1A, RASL12, RBM47, RBMS3, RBP1, RBPMS, RBPMS2, REEP1, RERG, RESF1, RET, RFTN1, RFTN2, RFX4, RGL1, RGS4, RHBDF1, RHBDF2, RHBDL3, RHOF, RHOJ, RIC3, RIMBP2, RIMS2, RNF150, RNF152, ROBO2, ROR1, RORA, RPE65, RPS6KL1, RSPO3, RTN1, RTN4RL2, RUMY3, RUNDC3B, RUNX2, RXRB, S1PR1, S1PR3, S1PR5, SACK1F, SACK1G, SACK1H, SALL4, SAMD14, SAMD4A, SAMTOR, SARM1, SAT1, SCAPER, SCG3, SCNN1A, SCRG1, SCUBE2, SCUBE3, SDC2, SEL1L3, SEMA3B, SEMA5A, SEMA5B, SEMA6A, SEMA6B, SEMA6D, SERINC5, SERPINB1, SERPINB9, SERPINE2, SERPINF1, SESTD1, SETBP1, SETD4, SFRP2, SGCD, SGK3, SH2B3, SH2D5, SH3BP5, SH3GL2, SH3RF3, SH3YL1, SHANK2, SHISAL1, SHROOM4, SIK1, SKA1, SKAP2, SLC12A8, SLC15A3, SLC16A4, SLC16A5, SLC18A1, SLC24A2, SLC24A3, SLC29A4, SLC2A1, SLC38A5, SLC39A8, SLC43A1, SLC47A1, SLC6A15, SLC7A5, SLC8A2, SLC9A7, SLCO3A1, SLFN13, SLIT2, SLIT3, SLITRK4, SLX1A, SMAD3, SMAD9, SMARCD3, SMIM3, SMPDL3B, SNAP25, SNCAIP, SNTA1, SNX16, SORBS2, SORCS3, SORL1, SOSTDC1, SOX3, SOX5, SOX6, SP5, SP8, SPARC, SPARCL1, SPINT1, SPINT2, SPP1, SPRY1, SRCIN1, SRPX2, SRRM3, SRSF8, SSBP2, SSC4D, SSH3, SSPN, ST14, ST6GAL2, ST6GALNAC3, ST8SIA3, ST8SIA5, STC1, STEAP2, STEAP3, STMN3, STON2, STXBP2, SUGCT, SULT1C4, SVEP1, SVIL, SYNGR3, SYNM, SYNPR, SYP, SYT1, SYT3, SYT7, SYTL1, SYTL2, TANC1, TANC2, TAP1, TBC1D2, TBC1D30, TBX2, TBX6, TBXT, TCEAL2, TCERG1L, TCF7, TCF7L1, TCHP, TCIRG1, TDO2, TDRKH, TENT5B, TERT, TESC, TESK2, TESMIN, TFAP2A, TGFB2, TGFBI, TGFBR2, THBS1, THBS2, THBS3, THEMIS2, THSD4, THUMPD2, TIMP2, TIMP3, TLCD1, TLCD3B, TLL2, TLR4, TMBIM1, TMEM100, TMEM117, TMEM119, TMEM121, TMEM131L, TMEM132A, TMEM132C, TMEM151B, TMEM198, TMEM204, TMEM263, TMEM74B, TMEM88, TMEM92, TMX4, TNFAIP2, TNFRSF10A, TNFRSF10C, TNFRSF19, TNFRSF25, TNFRSF8, TNIK, TNNT1, TNS1, TP73, TPD52, TPD52L1, TPM1, TPPP3, TPST2, TRABD2A, TRAF3IP2, TRIL, TRIM14, TRIM22, TRIM71, TRIML2, TRMT2B, TRPC4, TRPM3, TRPS1, TSHZ2, TSHZ3, TSPAN18, TSPAN33, TSTD1, TTC29, TTC3, TTYH2, TUBB2A, TUBB2B, TUBB4A, TUNAR, TWIST1, TWIST2, UGT3A2, UNC13A, UNC5B, URAD, USP44, UST, VAMP8, VANGL1, VASH2, VAT1L, VAV3, VCAM1, VRTN, VSNL1, VSTM4, VWA5A, VWDE, WARS1, WDR17, WFDC2, WIF1, WIPF3, WLS, WNT11, WNT2B, WNT3, WNT3A, WNT4, WNT5B, WNT8A, WSCD2, WWP1, XKR4, YBX2, YPEL2, ZAP70, ZBED3, ZBTB16, ZC3HAV1, ZEB1, ZFHX3, ZFHX4, ZFP42, ZFPM2, ZFR2, ZFTA, ZHX1, ZIC1, ZIC3, ZIC4, ZMAT4, ZNF154, ZNF25, ZNF273, ZNF385C, ZNF428, ZNF521, ZNF544, ZNF585B, ZNF587B, ZNF600, ZNF671, ZNF681, ZNF704, ZNF844, ZNF90, ZSCAN10
Column: mmc4.xlsx-group_2-gene_name

Genes (1141): ABCA9, ABCG1, ABHD14A, ABTB2, ABTB3, ACOX1, ACSBG1, ACSL1, ACSS3, ACTA2, ACTC1, ACTN3, ADAM11, ADAM12, ADAMTS15, ADAMTS17, ADAMTS4, ADAMTS6, ADAMTS8, ADGRA2, ADGRG2, ADGRG6, ADRA2C, AFAP1L2, AFF3, AGPAT2, AHDC1, AHRR, AIFM2, AIG1, AJAP1, AK4, AK5, ALDH1A2, ALDOC, ALS2CL, ALX1, ANGPT2, ANK1, ANKH, ANKRD18A, ANO2, ANPEP, ANXA11, AP1M2, APELA, APH1B, APLNR, APOBEC3B, APOL2, APOLD1, ARFGEF3, ARHGAP10, ARHGAP18, ARHGAP24, ARHGAP29, ARHGAP31, ARHGAP8, ARHGEF3, ARHGEF35, ARHGEF4, ARID3A, ARL4A, ARL4C, ARNT2, ARRB1, ARRDC4, ARSI, ARSJ, ASCL2, ASIC1, ASIC2, ATL3, ATP1A2, ATP8A2, ATP8B3, ATXN1, ATXN7L1, AXIN2, AZIN2, B3GAT2, B3GNT7, BAALC, BACE2, BAHCC1, BAMBI, BARX2, BBS5, BCAR3, BCL11A, BCL6, BEND4, BGN, BHLHE40, BICDL1, BMP5, BMP6, BMPR1B, BNC2, BOK, BRINP1, BTN3A1, C11orf87, C1GALT1, C1R, C1S, C1orf115, C3orf52, C3orf70, C6orf132, C7, CA12, CA4, CACNA1C, CACNA1E, CACNA1G, CACNA1I, CACNA2D1, CACNA2D2, CACNA2D3, CADM1, CADPS, CALB1, CALN1, CAMK1D, CAMK4, CAMKV, CAPN6, CARMIL1, CARMIL2, CASP8, CASZ1, CAV1, CBX8, CCDC160, CCDC33, CCDC69, CCDC80, CCDC85A, CCL2, CCM2L, CCN4, CD109, CD248, CD302, CD74, CD83, CD9, CDC42EP3, CDCP1, CDH1, CDH10, CDH11, CDH13, CDH23, CDH24, CDH3, CDH6, CDHR1, CDHR3, CDK18, CDK6, CDKL5, CDON, CDX1, CDX2, CELF2, CEP170B, CER1, CFAP44, CFAP91, CFLAR, CGNL1, CHGA, CHRD, CHRDL1, CHRFAM7A, CHRM4, CHST15, CHST7, CHST9, CITED1, CLDN1, CLDN11, CLDN7, CLMP, CNMD, CNTFR, CNTN4, CNTNAP2, COBL, COBLL1, COL11A2, COL16A1, COL2A1, COL3A1, COL5A2, COL6A1, COL6A2, COL6A3, COL9A3, COLEC12, CORO2B, COTL1, CPNE8, CPT1A, CRABP1, CRABP2, CRB2, CRIPTO, CRIPTO3, CRISPLD2, CRYBB1, CRYBG1, CRYBG2, CSF1, CSMD2, CTHRC1, CTNNA2, CTSH, CTSK, CTSZ, CX3CL1, CXCR4, CXXC4, CYP1B1, CYP26A1, CYP26B1, CYP2S1, CYP4V2, CYTL1, DAB1, DACH1, DACT1, DCLK1, DCLK2, DCX, DDIT4L, DDX25, DKK1, DLL1, DLL3, DLX1, DLX2, DMD, DMRT2, DMTN, DNAAF4, DNAH11, DNAH9, DNAJC6, DNM3, DOCK5, DOK6, DPF3, DRAXIN, DSP, DTX1, DTX3L, DUSP4, EDAR, EDN3, EDNRA, EEF1A2, EEPD1, EFEMP2, EFNA1, EFNA3, EFNB2, EGFLAM, EGFR, EHD2, EIF4E3, ELF4, ELFN1, ELL2, ELMO1, ELN, ELOVL2, EMILIN3, EN1, EN2, ENDOD1, ENG, ENO3, ENPP2, ENPP5, ENTPD1, ENTREP2, EOGT, EPB41L4B, EPCAM, EPHA1, EPHA3, EPHA5, EPHA7, EPHB1, EPHB3, EPHX3, ERBB3, ERVH48-1, ESRP1, ESRP2, ESRRG, ETS1, EVX1, EYA1, EYA4, EZR, F10, F11R, FABP3, FABP5, FAIM, FAM111A, FAM124A, FAM131B, FAM163A, FAM167A, FAM187A, FAM20C, FAM219A, FAM222A, FAT3, FBLIM1, FBLN1, FBLN5, FBLN7, FCGRT, FERMT1, FGD5, FGF10, FGF12, FGF17, FGF18, FGF4, FGF7, FGF8, FGF9, FGFR2, FGFR3, FIGNL2, FILIP1L, FLI1, FLNC, FLRT1, FLT1, FMN1, FMNL1, FNDC5, FOSL2, FOXB1, FOXC1, FOXC2, FOXD1, FOXD3, FOXI3, FOXL1, FOXN3, FOXO1, FRAT2, FREM1, FRY, FRZB, FST, FUCA1, FXYD5, FZD10, FZD5, GABARAPL1, GABRA4, GABRG3, GAD1, GAL3ST1, GALNT13, GALNT18, GALNT3, GAS7, GBX2, GCHFR, GDF10, GDNF, GDPD2, GDPD5, GLB1L3, GLCE, GLIPR2, GLT1D1, GLUL, GOLGA6L4, GPC3, GPC4, GPHN, GPR143, GPR157, GPR160, GPR162, GPR176, GPR37, GRAMD2B, GREB1, GREB1L, GREM1, GRIA1, GRIK5, GRIN3A, GRK5, GRM4, GSE1, GUCY1A1, HAPLN1, HAS2, HDAC9, HDC, HECA, HECW1, HES4, HES7, HEY2, HEYL, HHIP, HHIPL2, HIP1R, HIVEP2, HK1, HLA-DPB1, HLA-DQB1, HLA-DRB1, HNF1B, HNMT, HOOK1, HOXA1, HOXA10, HOXA13, HOXA2, HOXA3, HOXA4, HOXA5, HOXA6, HOXA7, HOXA9, HOXB1, HOXB13, HOXB2, HOXB3, HOXB4, HOXB5, HOXB6, HOXB7, HOXB8, HOXB9, HOXC10, HOXC12, HOXC13, HOXC4, HOXC5, HOXC6, HOXC8, HOXC9, HOXD1, HOXD12, HOXD13, HOXD3, HOXD4, HOXD8, HOXD9, HRH1, HRK, HS3ST3B1, HSPB1, HSPB8, HTRA1, HVCN1, ICA1, IER3, IER5L, IFI16, IFI6, IFNLR1, IGDCC3, IGF2, IGFBP2, IGFBP3, IGFN1, IGSF11, IKZF2, IL1R1, IL27RA, ILDR2, INSR, IRF2BPL, IRS2, ISLR2, ISM1, ISY1-RAB43, ITGA11, ITGA2, ITGA4, ITGA6, ITGA8, ITGB8, ITM2A, ITPR1, ITPR3, JARID2, KANK4, KCNC1, KCND2, KCNH2, KCNH5, KCNIP1, KCNJ8, KCNK1, KCNK6, KCNMA1, KCNMB1, KCNMB4, KCNN2, KCNQ5, KCP, KCTD12, KDM7A, KHDRBS3, KIAA0040, KIAA1614, KIF1A, KIF21B, KIF26B, KIRREL2, KIRREL3, KITLG, KLF5, KLHL36, KLHL4, KRT18, KRT19, KRT8, L1TD1, LACC1, LAMA2, LAMA3, LARGE2, LASP1, LBH, LCK, LEF1, LFNG, LGALS3, LGALS3BP, LGR4, LHFPL2, LHFPL4, LHX2, LIFR, LIMD1, LIN28A, LIN28B, LINGO1, LLGL2, LMCD1, LMNA, LMO7, LMX1B, LONRF2, LOXL1, LRAT, LRATD2, LRFN5, LRIG3, LRMDA, LRP1B, LRRC17, LRRC2, LRRC55, LRRC9, LRRK1, LRRN1, LRRN4CL, LSR, LUM, LY6G6D, LY6G6F-LY6G6D, LYPD6B, LZTS1, MAFB, MAGI1, MAGI2, MAL2, MAML3, MAN1C1, MAP1A, MAP3K21, MAP7, MAPK15, MARCHF3, MARVELD2, MARVELD3, MATCAP2, MATN2, MBNL3, MBOAT1, MBP, MEGF10, MEIOC, MEIS1, MEIS2, MEIS3, MEOX1, MESP2, MEST, METRN, MFAP3L, MFGE8, MFSD2A, MGAT5B, MICB, MID1, MIXL1, MLLT3, MMP11, MMP15, MMP17, MMP24, MMP25, MOB3B, MOCOS, MORC4, MOXD1, MPPED2, MPZ, MRGPRF, MROH1, MROH8, MSGN1, MSX1, MT2A, MTMR7, MUSTN1, MVP, MXRA8, MYCL, MYH15, MYO16, MYO1F, MYO3A, MYO3B, MYO5B, MYO5C, MYOCD, MYOM2, MYORG, MYOZ3, N4BP3, NAALAD2, NANOG, NANOGP8, NAV2, NBEA, NCALD, NCAM1, NDP, NDRG2, NDRG4, NEFL, NEFM, NELL2, NEUROG2, NFASC, NFATC2, NFE2L3, NFIA, NFIB, NFIX, NHERF2, NHSL2, NID2, NIPAL2, NKD1, NKX6-1, NLGN1, NLGN4X, NME5, NMNAT2, NMRK2, NMU, NNAT, NOG, NOS1, NOTCH1, NOTUM, NPAS2, NQO2, NR2F1, NR2F2, NR3C1, NR6A1, NRARP, NRIP3, NRP1, NRXN1, NRXN2, NRXN3, NSG1, NT5E, NTF3, NTM, NTN1, NTNG2, NTS, NUDT4, NUDT4B, OCLN, ODC1, OGDHL, OLFM2, OLFM3, OLFML2B, OSBP2, OSBPL10, OSR1, OTX2, P2RY1, P3H2, P4HA2, PABPC4L, PALLD, PAPSS2, PARM1, PARP14, PATJ, PAX2, PAX3, PCBP4, PCDH11X, PCDH17, PCDH19, PCDH8, PCDHGC4, PCNX2, PCOLCE2, PCSK2, PCSK5, PCTP, PDE1B, PDE5A, PDGFD, PDK1, PDLIM2, PDYN, PDZD2, PDZRN3, PENK, PEX3, PGBD5, PGCKA1, PGF, PGM2L1, PGPEP1, PHC1, PHC2, PHLDA1, PHYHD1, PIEZO1, PIEZO2, PIK3CD, PIK3R1, PIM2, PIPOX, PITX2, PKNOX2, PLAAT3, PLAC1, PLAGL1, PLAU, PLCXD2, PLEKHA2, PLEKHA7, PLEKHF1, PLEKHG6, PLK2, PLPP2, PLS3, PLXNA2, PLXNA4, PLXNC1, PMAIP1, PMEPA1, PMP22, PODXL, POU3F1, POU3F2, POU6F1, POU6F2, PPFIBP2, PPIC, PPP1R1A, PPP1R3B, PPP2R2B, PPP2R2C, PRAC1, PRAC2, PRDM14, PRICKLE2, PRKCQ, PRKG1, PRL, PRODH, PROS1, PROSER2, PROX1, PRR5L, PRRT4, PRRX2, PRSS12, PRTG, PTCH1, PTCHD4, PTGES3L, PTGES3L-AARSD1, PTGS1, PTGS2, PTPDC1, PTPRB, PTPRR, PTPRT, PYGL, PYGO1, QDPR, RAB11FIP4, RAB15, RAB42, RAB43, RADX, RALGPS2, RAMP2, RAPGEF3, RARRES2, RASGRF2, RASGRP1, RASGRP3, RASSF5, RBFOX1, RBM20, RBP1, RBPMS, RDH10, RELN, RET, RFLNB, RFTN1, RGPD5, RGS17, RGS4, RGS7, RHBDL3, RHOD, RHOJ, RHOU, RIMBP2, RIPOR2, RIPPLY1, RIPPLY2, RNF175, ROBO2, ROR2, RPE65, RSPO3, RSPO4, RUNX1T1, RYR3, S100A16, S1PR1, S1PR3, SACK1G, SACK1H, SALL1, SALL4, SAMD12, SAT1, SATB2, SCARF2, SCD5, SCG3, SCML1, SCN4A, SCN8A, SCNN1A, SCUBE3, SEC24D, SEL1L3, SEMA3B, SEMA3C, SEMA3G, SEMA4D, SEMA5B, SEPHS1, SEPTIN5, SERINC2, SERINC5, SERPINB6, SERPINE1, SERTAD4, SETD7, SEZ6L, SFRP2, SFXN5, SGCD, SH3GL2, SH3GL3, SH3RF3, SHANK1, SHANK2, SHD, SHISA2, SHISA6, SHISA9, SHISAL1, SHROOM2, SHROOM3, SKAP2, SKIL, SLC12A8, SLC16A5, SLC18A1, SLC18B1, SLC19A3, SLC1A3, SLC1A4, SLC22A5, SLC24A3, SLC27A3, SLC40A1, SLC43A1, SLC47A1, SLC4A3, SLC6A6, SLC7A14, SLC8A3, SLC9A5, SLC9A7, SLCO5A1, SLFN13, SLIT1, SLIT2, SLIT3, SLITRK5, SMAD7, SMARCD3, SMIM3, SMOC1, SMOC2, SMPD3, SMPDL3B, SMYD2, SNAI2, SNAP25, SNTB1, SOAT1, SORBS2, SORCS2, SOX10, SOX5, SOX6, SP5, SP6, SPACA9, SPEF2, SPINT1, SPINT2, SPOCK3, SPON1, SPRY3, SPTLC3, SRRM3, SSH3, ST14, ST6GALNAC5, ST8SIA3, ST8SIA4, ST8SIA5, ST8SIA6, STAMBPL1, STARD8, STK32B, STK39, STOM, STOX1, STRA6, STS, STUM, SULT1C2, SYN2, SYNGR3, SYNJ2, SYNM, SYNPO, SYNPO2, SYT14, SYT16, SYT17, SYTL1, SYTL2, SYTL4, TAGLN3, TAP1, TAP2, TAPBP, TBC1D8, TBX3, TBX6, TBXT, TC2N, TCEA3, TCEAL2, TCERG1L, TCF15, TCTN1, TDO2, TENT5B, TESMIN, TFAP2C, TGFA, TGFB1, TGFB1I1, TGFB2, TGIF1, THBS1, THBS2, THBS3, THSD7A, THY1, TLCD4, TLE5, TLL2, TMEFF2, TMEM100, TMEM108, TMEM117, TMEM132C, TMEM150C, TMEM158, TMEM169, TMEM200A, TMEM200B, TMEM215, TMEM268, TMEM51, TMEM63A, TMEM64, TMTC1, TNC, TNFAIP3, TNFRSF10A, TNFRSF10C, TNFRSF11A, TNFRSF19, TNFRSF8, TNNC1, TNNT1, TOX, TPD52, TPPP3, TPST2, TRABD2B, TRAF3IP2, TRERF1, TRIB1, TRIM22, TRIM69, TRIM71, TRIML2, TRNP1, TSHZ1, TSHZ2, TSHZ3, TSPAN13, TSPOAP1, TTC29, TTC9, TTN, TWIST1, TYRP1, UBALD1, UGP2, UGT8, UNC13A, UNC5B, UNC5C, UNC5D, URAD, USP43, USP44, VASH2, VAT1L, VCAM1, VENTX, VGLL3, VIM, VLDLR, VPS13D, VRTN, VSNL1, VSTM2L, VWA2, VWCE, WDPCP, WFIKKN1, WIF1, WIPF3, WLS, WNT3A, WNT4, WNT5B, WNT8A, WSCD1, WSCD2, WWTR1, XKR4, XYLT1, ZAP70, ZBTB16, ZBTB18, ZBTB3, ZDHHC22, ZDHHC23, ZEB2, ZFP42, ZFPM2, ZHX1, ZIC1, ZIC4, ZNF185, ZNF385A, ZNF385C, ZNF385D, ZNF467, ZNF488, ZNF503, ZNF703, ZNF827, ZNF831
Column: mmc4.xlsx-group_3-gene_id

Genes (1137): ABCA9, ABCG1, ABHD14A, ABTB2, ABTB3, ACOX1, ACSBG1, ACSL1, ACSS3, ACTA2, ACTC1, ACTN3, ADAM11, ADAM12, ADAMTS15, ADAMTS17, ADAMTS4, ADAMTS6, ADAMTS8, ADGRA2, ADGRG2, ADGRG6, ADRA2C, AFAP1L2, AFF3, AGPAT2, AHDC1, AHRR, AIFM2, AIG1, AJAP1, AK4, AK5, ALDH1A2, ALDOC, ALS2CL, ALX1, ANGPT2, ANK1, ANKH, ANKRD18A, ANO2, ANPEP, ANXA11, AP1M2, APELA, APH1B, APLNR, APOBEC3B, APOL2, APOLD1, ARFGEF3, ARHGAP10, ARHGAP18, ARHGAP24, ARHGAP29, ARHGAP31, ARHGAP8, ARHGEF3, ARHGEF35, ARHGEF4, ARID3A, ARL4A, ARL4C, ARNT2, ARRB1, ARRDC4, ARSI, ARSJ, ASCL2, ASIC1, ASIC2, ATL3, ATP1A2, ATP8A2, ATP8B3, ATXN1, ATXN7L1, AXIN2, AZIN2, B3GAT2, B3GNT7, BAALC, BACE2, BAHCC1, BAMBI, BARX2, BBS5, BCAR3, BCL11A, BCL6, BEND4, BGN, BHLHE40, BICDL1, BMP5, BMP6, BMPR1B, BNC2, BOK, BRINP1, BTN3A1, C11orf87, C1GALT1, C1R, C1S, C1orf115, C3orf52, C3orf70, C6orf132, C7, CA12, CA4, CACNA1C, CACNA1E, CACNA1G, CACNA1I, CACNA2D1, CACNA2D2, CACNA2D3, CADM1, CADPS, CALB1, CALN1, CAMK1D, CAMK4, CAMKV, CAPN6, CARMIL1, CARMIL2, CASP8, CASZ1, CAV1, CBX8, CCDC160, CCDC33, CCDC69, CCDC80, CCDC85A, CCL2, CCM2L, CCN4, CD109, CD248, CD302, CD74, CD83, CD9, CDC42EP3, CDCP1, CDH1, CDH10, CDH11, CDH13, CDH23, CDH24, CDH3, CDH6, CDHR1, CDHR3, CDK18, CDK6, CDKL5, CDON, CDX1, CDX2, CELF2, CEP170B, CER1, CFAP44, CFAP91, CFLAR, CGNL1, CHGA, CHRD, CHRDL1, CHRFAM7A, CHRM4, CHST15, CHST7, CHST9, CITED1, CLDN1, CLDN11, CLDN7, CLMP, CNMD, CNTFR, CNTN4, CNTNAP2, COBL, COBLL1, COL11A2, COL16A1, COL2A1, COL3A1, COL5A2, COL6A1, COL6A2, COL6A3, COL9A3, COLEC12, CORO2B, COTL1, CPNE8, CPT1A, CRABP1, CRABP2, CRB2, CRIPTO, CRIPTO3, CRISPLD2, CRYBB1, CRYBG2, CSF1, CSMD2, CTHRC1, CTNNA2, CTSH, CTSK, CTSZ, CX3CL1, CXCR4, CXXC4, CYP1B1, CYP26A1, CYP26B1, CYP2S1, CYP4V2, CYTL1, DAB1, DACH1, DACT1, DCLK1, DCLK2, DCX, DDIT4L, DDX25, DLL1, DLL3, DLX1, DLX2, DMD, DMRT2, DMTN, DNAAF4, DNAH11, DNAH9, DNAJC6, DNM3, DOCK5, DOK6, DPF3, DRAXIN, DSP, DTX1, DTX3L, DUSP4, EDAR, EDN3, EDNRA, EEF1A2, EEPD1, EFEMP2, EFNA1, EFNA3, EFNB2, EGFLAM, EGFR, EHD2, EIF4E3, ELF4, ELFN1, ELL2, ELMO1, ELN, ELOVL2, EMILIN3, EN1, EN2, ENDOD1, ENG, ENO3, ENPP2, ENPP5, ENTPD1, ENTREP2, EOGT, EPB41L4B, EPCAM, EPHA1, EPHA3, EPHA5, EPHA7, EPHB1, EPHB3, EPHX3, ERBB3, ERVH48-1, ESRP1, ESRP2, ESRRG, ETS1, EVX1, EYA1, EYA4, EZR, F10, F11R, FABP3, FABP5, FAIM, FAM111A, FAM124A, FAM131B, FAM163A, FAM167A, FAM187A, FAM20C, FAM219A, FAM222A, FAT3, FBLIM1, FBLN1, FBLN5, FBLN7, FCGRT, FERMT1, FGD5, FGF10, FGF12, FGF17, FGF18, FGF4, FGF7, FGF8, FGF9, FGFR2, FGFR3, FIGNL2, FILIP1L, FLI1, FLNC, FLRT1, FLT1, FMN1, FMNL1, FNDC5, FOSL2, FOXB1, FOXC1, FOXC2, FOXD1, FOXD3, FOXI3, FOXL1, FOXN3, FOXO1, FRAT2, FREM1, FRY, FRZB, FST, FUCA1, FXYD5, FZD10, FZD5, GABARAPL1, GABRA4, GABRG3, GAD1, GAL3ST1, GALNT13, GALNT18, GALNT3, GAS7, GBX2, GCHFR, GDF10, GDNF, GDPD2, GDPD5, GLB1L3, GLCE, GLIPR2, GLT1D1, GLUL, GOLGA6L4, GPC3, GPC4, GPHN, GPR143, GPR157, GPR160, GPR162, GPR176, GPR37, GRAMD2B, GREB1, GREB1L, GREM1, GRIA1, GRIK5, GRIN3A, GRK5, GRM4, GSE1, GUCY1A1, HAPLN1, HAS2, HDAC9, HDC, HECA, HECW1, HES4, HES7, HEY2, HEYL, HHIP, HHIPL2, HIP1R, HIVEP2, HK1, HLA-DPB1, HLA-DQB1, HLA-DRB1, HNF1B, HNMT, HOOK1, HOXA1, HOXA10, HOXA13, HOXA2, HOXA3, HOXA4, HOXA5, HOXA6, HOXA7, HOXA9, HOXB1, HOXB13, HOXB2, HOXB3, HOXB4, HOXB5, HOXB6, HOXB7, HOXB8, HOXB9, HOXC10, HOXC12, HOXC13, HOXC4, HOXC5, HOXC6, HOXC8, HOXC9, HOXD1, HOXD12, HOXD13, HOXD3, HOXD4, HOXD8, HOXD9, HRH1, HRK, HS3ST3B1, HSPB1, HSPB8, HTRA1, HVCN1, ICA1, IER3, IER5L, IFI16, IFI6, IFNLR1, IGDCC3, IGF2, IGFBP2, IGFBP3, IGFN1, IGSF11, IKZF2, IL1R1, IL27RA, ILDR2, INSR, IRF2BPL, IRS2, ISLR2, ISM1, ISY1-RAB43, ITGA11, ITGA2, ITGA4, ITGA6, ITGA8, ITGB8, ITM2A, ITPR1, ITPR3, JARID2, KANK4, KCNC1, KCND2, KCNH2, KCNH5, KCNIP1, KCNJ8, KCNK1, KCNK6, KCNMA1, KCNMB1, KCNMB4, KCNN2, KCNQ5, KCP, KCTD12, KDM7A, KHDRBS3, KIAA0040, KIAA1614, KIF1A, KIF21B, KIF26B, KIRREL2, KIRREL3, KITLG, KLF5, KLHL36, KLHL4, KRT18, KRT19, KRT8, L1TD1, LACC1, LAMA2, LAMA3, LARGE2, LASP1, LBH, LCK, LEF1, LFNG, LGALS3, LGALS3BP, LGR4, LHFPL2, LHFPL4, LHX2, LIFR, LIMD1, LIN28A, LIN28B, LINGO1, LLGL2, LMCD1, LMNA, LMO7, LMX1B, LONRF2, LOXL1, LRAT, LRATD2, LRFN5, LRIG3, LRMDA, LRP1B, LRRC17, LRRC2, LRRC55, LRRC9, LRRK1, LRRN1, LRRN4CL, LSR, LUM, LY6G6D, LYPD6B, LZTS1, MAFB, MAGI1, MAGI2, MAL2, MAML3, MAN1C1, MAP1A, MAP7, MAPK15, MARVELD2, MARVELD3, MATCAP2, MATN2, MBNL3, MBOAT1, MBP, MEGF10, MEIOC, MEIS1, MEIS2, MEIS3, MEOX1, MESP2, MEST, METRN, MFAP3L, MFGE8, MFSD2A, MGAT5B, MICB, MID1, MIXL1, MLLT3, MMP11, MMP15, MMP17, MMP24, MMP25, MOB3B, MOCOS, MORC4, MOXD1, MPPED2, MPZ, MRGPRF, MROH1, MROH8, MSGN1, MSX1, MT2A, MTMR7, MUSTN1, MVP, MXRA8, MYCL, MYH15, MYO16, MYO1F, MYO3A, MYO3B, MYO5B, MYO5C, MYOCD, MYOM2, MYORG, MYOZ3, N4BP3, NAALAD2, NANOG, NANOGP8, NAV2, NBEA, NBL1, NCALD, NCAM1, NCOR2, NDP, NDRG2, NDRG4, NEFL, NEFM, NELL2, NEUROG2, NFASC, NFATC2, NFE2L3, NFIA, NFIB, NFIX, NHERF2, NHSL2, NID2, NIPAL2, NKD1, NKX6-1, NLGN1, NLGN4X, NME5, NMNAT2, NMRK2, NMU, NNAT, NOG, NOS1, NOTCH1, NOTUM, NPAS2, NQO2, NR2F1, NR2F2, NR3C1, NR6A1, NRARP, NRIP3, NRP1, NRXN1, NRXN2, NRXN3, NSG1, NT5E, NTF3, NTM, NTN1, NTNG2, NTS, NUDT4, NUDT4B, OCLN, ODC1, OGDHL, OLFM2, OLFM3, OLFML2B, OSBP2, OSBPL10, OSR1, OTX2, P2RY1, P3H2, P4HA2, PABPC4L, PALLD, PAPSS2, PARM1, PARP14, PATJ, PAX2, PAX3, PCBP4, PCDH11X, PCDH17, PCDH19, PCDH8, PCDHGC4, PCNX2, PCOLCE2, PCSK2, PCSK5, PCTP, PDE1B, PDE5A, PDGFD, PDK1, PDLIM2, PDYN, PDZD2, PDZRN3, PENK, PEX3, PGBD5, PGCKA1, PGF, PGM2L1, PGPEP1, PHC1, PHC2, PHLDA1, PHYHD1, PIEZO1, PIEZO2, PIK3CD, PIK3R1, PIM2, PIPOX, PITX2, PKNOX2, PLAAT3, PLAC1, PLAGL1, PLAU, PLCXD2, PLEKHA2, PLEKHA7, PLEKHF1, PLEKHG6, PLK2, PLPP2, PLS3, PLXNA2, PLXNA4, PLXNC1, PMAIP1, PMEPA1, PMP22, PODXL, POU3F1, POU3F2, POU6F1, POU6F2, PPFIBP2, PPIC, PPP1R1A, PPP1R3B, PPP2R2B, PPP2R2C, PRAC1, PRAC2, PRDM14, PRICKLE2, PRKCQ, PRKG1, PRL, PROS1, PROSER2, PROX1, PRR5L, PRRT4, PRRX2, PRSS12, PRTG, PTCH1, PTCHD4, PTGES3L, PTGES3L-AARSD1, PTGS1, PTGS2, PTPDC1, PTPRB, PTPRR, PTPRT, PYGL, PYGO1, QDPR, RAB11FIP4, RAB15, RAB42, RAB43, RADX, RALGPS2, RAMP2, RAPGEF3, RARRES2, RASGRF2, RASGRP1, RASGRP3, RASSF5, RBFOX1, RBM20, RBP1, RBPMS, RDH10, RELN, RET, RFLNA, RFLNB, RFTN1, RGPD5, RGS17, RGS4, RGS7, RHBDL3, RHOD, RHOJ, RHOU, RIMBP2, RIPOR2, RIPPLY1, RIPPLY2, RNF175, ROBO2, ROR2, RPE65, RSPO3, RSPO4, RUNX1T1, RYR3, S100A16, S1PR1, S1PR3, SACK1G, SACK1H, SALL1, SALL4, SAMD12, SAT1, SATB2, SCARF2, SCD5, SCG3, SCML1, SCN4A, SCN8A, SCNN1A, SCUBE3, SEC24D, SEL1L3, SEMA3B, SEMA3C, SEMA3G, SEMA4D, SEMA5B, SEPHS1, SERINC2, SERINC5, SERPINB6, SERPINE1, SERTAD4, SETD7, SEZ6L, SFRP2, SFXN5, SGCD, SH3GL2, SH3GL3, SH3RF3, SHANK1, SHANK2, SHD, SHISA2, SHISA6, SHISA9, SHISAL1, SHROOM2, SHROOM3, SKAP2, SKIL, SLC12A8, SLC16A5, SLC18A1, SLC18B1, SLC19A3, SLC1A3, SLC1A4, SLC22A5, SLC24A3, SLC27A3, SLC40A1, SLC43A1, SLC47A1, SLC4A3, SLC6A6, SLC7A14, SLC8A3, SLC9A5, SLC9A7, SLCO5A1, SLFN13, SLIT1, SLIT2, SLIT3, SLITRK5, SMAD7, SMARCD3, SMIM3, SMOC1, SMOC2, SMPD3, SMPDL3B, SMYD2, SNAI2, SNAP25, SNTB1, SOAT1, SORBS2, SORCS2, SOX10, SOX5, SOX6, SP5, SP6, SPACA9, SPEF2, SPINT1, SPINT2, SPOCK3, SPON1, SPRY3, SPTLC3, SRRM3, SSH3, ST14, ST6GALNAC5, ST8SIA3, ST8SIA4, ST8SIA5, ST8SIA6, STAMBPL1, STARD8, STK32B, STK39, STOM, STOX1, STRA6, STS, STUM, SULT1C2, SYN2, SYNGR3, SYNJ2, SYNM, SYNPO, SYNPO2, SYT14, SYT16, SYT17, SYTL1, SYTL2, SYTL4, TAGLN3, TAP1, TAP2, TAPBP, TBC1D8, TBX3, TBX6, TBXT, TC2N, TCEA3, TCEAL2, TCERG1L, TCF15, TCTN1, TDO2, TENT5B, TESMIN, TFAP2C, TGFA, TGFB1, TGFB1I1, TGFB2, TGIF1, THBS1, THBS2, THBS3, THSD7A, THY1, TLCD4, TLE5, TLL2, TMEFF2, TMEM100, TMEM108, TMEM117, TMEM132C, TMEM150C, TMEM158, TMEM169, TMEM200A, TMEM200B, TMEM215, TMEM268, TMEM51, TMEM63A, TMEM64, TMTC1, TNC, TNFAIP3, TNFRSF10A, TNFRSF10C, TNFRSF11A, TNFRSF19, TNFRSF8, TNNC1, TNNT1, TOX, TPD52, TPPP3, TPST2, TRABD2B, TRAF3IP2, TRERF1, TRIB1, TRIM22, TRIM69, TRIM71, TRIML2, TRNP1, TSHZ1, TSHZ2, TSHZ3, TSPAN13, TSPOAP1, TTC29, TTC9, TTN, TWIST1, TYRP1, UBALD1, UGP2, UGT8, UNC13A, UNC5B, UNC5C, UNC5D, URAD, USP43, USP44, VASH2, VAT1L, VCAM1, VENTX, VGLL3, VIM, VLDLR, VPS13D, VRTN, VSNL1, VSTM2L, VWA2, VWCE, WDPCP, WFIKKN1, WIF1, WIPF3, WLS, WNT3A, WNT4, WNT5B, WNT8A, WSCD1, WSCD2, WWTR1, XKR4, XYLT1, ZAP70, ZBTB16, ZBTB18, ZBTB3, ZDHHC22, ZDHHC23, ZEB2, ZFP42, ZFPM2, ZHX1, ZIC1, ZIC4, ZNF185, ZNF385A, ZNF385C, ZNF385D, ZNF467, ZNF488, ZNF503, ZNF703, ZNF827, ZNF831
Column: mmc4.xlsx-group_3-gene_name

Paper: PMC9023813 (part 4 of 8)
